Paper: PMC7950113 (part 9 of 9)
Source: Rummagene, which extracts columns of genes from supplementary tables. Genes are given as human symbols even where the study used another organism, and not in the table's order.

Column: mmc4.xlsx-15-C1264R_-_Summary-Unnamed_1
Caption: Supplemental Table S3
Genes (2155): AAAS, AACS, AARS1, AARS2, AASS, ABCB1, ABCB7, ABCD3, ABCE1, ABCF1, ABCF2, ABCF3, ABHD10, ABRAXAS2, ACAA2, ACACA, ACAD9, ACADM, ACADSB, ACAT1, ACAT2, ACBD3, ACIN1, ACLY, ACO2, ACOT1, ACOT7, ACOT8, ACOX1, ACP1, ACSL3, ACTA2, ACTB, ACTBL2, ACTL6A, ACTN1, ACTN4, ACTR1A, ACTR2, ACTR3, ADAM10, ADAMTS1, ADAR, ADAT3, ADRM1, ADSL, ADSS2, AFDN, AFG2B, AFG3L2, AFTPH, AGPAT1, AGPS, AGRN, AHCY, AHCYL1, AHCYL2, AHSA1, AHSG, AIFM1, AIMP1, AK1, AK2, AK6, AKAP12, AKAP8, AKT1, AKT2, AKT3, ALB, ALDH16A1, ALDH18A1, ALDH1A2, ALDH1B1, ALDH3A2, ALDH7A1, ALDH9A1, ALDOA, ALG1, ALG2, ALOX12B, ALYREF, AMPD2, ANAPC7, ANK2, ANK3, ANKHD1, ANKLE2, ANKRD17, ANKRD52, ANKS1A, ANLN, ANP32A, ANP32B, ANXA1, ANXA11, ANXA2, ANXA3, ANXA4, ANXA5, ANXA6, ANXA7, AP1B1, AP1G1, AP1M1, AP1S2, AP2B1, AP2M1, AP3B1, AP3D1, AP3S1, APAF1, APBA2, APEX1, API5, APIP, APMAP, APOD, APPL1, APRT, ARCN1, ARF4, ARF5, ARFGAP1, ARFGAP3, ARG1, ARGLU1, ARHGAP17, ARHGDIA, ARHGEF1, ARHGEF2, ARHGEF5, ARID1A, ARIH1, ARIH2, ARL2, ARL3, ARL6IP5, ARL8B, ARMC6, ARPC2, ARPC3, ARPC4, AS3MT, ASB6, ASCC2, ASCC3, ASF1A, ASNS, ASPH, ASPSCR1, ASS1, ATAD3A, ATAD3B, ATE1, ATG2B, ATG3, ATG4B, ATG7, ATG9A, ATIC, ATL1, ATP13A1, ATP1A1, ATP2A2, ATP2B1, ATP2B4, ATP5F1A, ATP5F1B, ATP5F1C, ATP6V1A, ATP6V1B2, ATP6V1H, ATPAF2, ATRN, ATXN10, ATXN2L, AUP1, AVEN, AZGP1, B3GALT6, BABAM1, BAG2, BAG5, BAZ1B, BCAP31, BCAT1, BCCIP, BCL10, BCLAF1, BCS1L, BIRC6, BLM, BMP1, BMS1, BOD1L1, BOLA2, BPNT1, BRIP1, BSG, BTAF1, BTF3, BTF3L4, BUB1, BUB1B, BUB3, BYSL, BZW1, BZW2, C1QBP, C5orf22, CA2, CAD, CALCOCO1, CALM1, CALML5, CALR, CALU, CAMK1D, CAMK2D, CAND1, CANX, CAP1, CAPN1, CAPN2, CAPRIN1, CAPZA1, CAPZA2, CAPZB, CARM1, CARS1, CARS2, CASK, CASP14, CASP3, CASP8, CAST, CAT, CBR1, CBS, CBX3, CC2D1A, CCAR2, CCDC12, CCDC124, CCDC47, CCDC50, CCDC6, CCDC97, CCM2, CCPG1, CCT2, CCT3, CCT4, CCT5, CCT6A, CCT7, CCT8, CDC123, CDC34, CDC37, CDC5L, CDK1, CDK2, CDK4, CDK5, CDK5RAP3, CDK6, CDK9, CDKAL1, CDS2, CENPM, CEP55, CFAP20, CFL1, CFL2, CHAC2, CHAF1A, CHCHD3, CHD4, CHD7, CHEK2, CHERP, CHID1, CHM, CHML, CHORDC1, CHPF, CHPF2, CHRNA5, CHST14, CHTF18, CHUK, CIAO1, CIC, CIRBP, CKAP4, CKAP5, CKB, CKMT1A, CLASP1, CLASP2, CLCC1, CLIC1, CLIC4, CLNS1A, CLPB, CLPP, CLPTM1L, CLPX, CLTA, CLTC, CLU, CLUH, CMAS, CMPK1, CNBP, CNDP2, CNOT1, CNOT12, CNP, CNPY2, COCH, COL14A1, COLGALT1, COMT, COPA, COPB1, COPB2, COPE, COPG1, COPG2, COPS2, COPS3, COPS4, COPS5, COPS6, COPS7A, COPS7B, COPS8, COPZ1, COQ8A, CORO1C, CORO7, COTL1, COX4I1, COX5A, CPNE1, CPNE3, CPOX, CPSF3, CPVL, CRELD2, CRLF3, CRNKL1, CROCC, CRTAP, CRYZL1, CS, CSDE1, CSE1L, CSK, CSNK2A1, CSNK2A2, CSNK2B, CSTF1, CSTF2T, CSTF3, CTBP2, CTDP1, CTNNA1, CTNNB1, CTNND1, CTPS1, CTSD, CTSZ, CTTN, CTU2, CUL1, CUL2, CUL3, CUL4A, CUL4B, CUL5, CWF19L1, CYB5R3, CYFIP1, CYFIP2, CYRIB, DAD1, DARS1, DARS2, DBN1, DBNL, DCAF5, DCAF6, DCAF7, DCD, DCPS, DCTN1, DCTN2, DCTN5, DCTPP1, DCXR, DDB1, DDI2, DDOST, DDT, DDX1, DDX17, DDX19B, DDX21, DDX23, DDX39A, DDX39B, DDX3X, DDX42, DDX46, DDX47, DDX5, DDX55, DDX56, DDX6, DEK, DENND4A, DENR, DERA, DFFA, DHCR24, DHCR7, DHRS7, DHX15, DHX16, DHX30, DHX34, DHX38, DHX57, DHX9, DIABLO, DIAPH1, DICER1, DIDO1, DIP2B, DIS3, DLAT, DLD, DLGAP5, DLST, DMAC2, DNAH5, DNAJA1, DNAJA2, DNAJA3, DNAJB1, DNAJB11, DNAJB12, DNAJB2, DNAJB6, DNAJC10, DNAJC11, DNAJC2, DNAJC3, DNAJC7, DNAJC9, DNM1L, DNM2, DNMT1, DOCK11, DOCK4, DOCK7, DPH1, DPH2, DPM1, DPP9, DPYSL2, DPYSL3, DPYSL5, DRG1, DRG2, DSC1, DSC2, DSG1, DSG2, DSP, DTL, DTYMK, DUS1L, DUSP3, DUT, DYNC1H1, DYNC1I2, EARS2, EBNA1BP2, ECD, ECE2, ECH1, ECHS1, ECI2, ECPAS, EDC4, EDEM3, EDRF1, EEA1, EEF1A1, EEF1D, EEF1G, EEF2, EEF2K, EFHD2, EFTUD2, EHD4, EIF1AX, EIF2AK4, EIF2B2, EIF2B3, EIF2B4, EIF2B5, EIF2D, EIF2S1, EIF2S2, EIF2S3, EIF3A, EIF3B, EIF3C, EIF3CL, EIF3D, EIF3E, EIF3F, EIF3G, EIF3H, EIF3I, EIF3J, EIF3K, EIF3L, EIF3M, EIF4A1, EIF4A3, EIF4B, EIF4G1, EIF4G2, EIF4G3, EIF4H, EIF5, EIF5A, EIF5B, EIF6, ELAC2, ELAVL1, ELMO2, ELP1, ELP2, ELP3, ELP4, EMC1, EMC2, EMC3, EMC4, EMD, EMG1, EML4, ENAH, ENO1, EOGT, EPB41L2, EPB41L3, EPHX1, EPPK1, EPRS1, EPS15, EPS15L1, ERAP1, ERCC3, ERCC6L, ERLEC1, ERLIN1, ERLIN2, ERO1A, ERO1B, ERP29, ERP44, ESPL1, ESYT1, ESYT2, ETF1, ETFA, ETFB, EXOC1, EXOC2, EXOC4, EXOC8, EZR, FABP5, FAF1, FAF2, FAM120B, FAM241A, FAM91A1, FANCD2, FANCI, FARSA, FARSB, FASN, FASTKD5, FBL, FBXO2, FBXO22, FBXO30, FBXO9, FBXW9, FDFT1, FDXR, FEN1, FERMT2, FH, FHIP2A, FHL1, FIBP, FKBP10, FKBP3, FKBP4, FKBP5, FKBP8, FKBP9, FLAD1, FLG, FLG2, FLII, FLNA, FLNB, FLOT1, FLOT2, FMR1, FNBP1, FOXRED2, FRG1, FSCN1, FTO, FTSJ3, FUBP1, FUBP3, FUCA2, FXR1, FXR2, G3BP1, G6PD, GABPA, GALK1, GANAB, GAPDH, GAPVD1, GART, GATAD2A, GATD3, GBF1, GCLM, GCN1, GDI2, GEMIN4, GEMIN5, GFM1, GFPT1, GFPT2, GGCT, GGH, GGNBP2, GIGYF2, GINM1, GINS1, GK, GK3, GLA, GLDC, GLMN, GLRX3, GLUD1, GLUL, GMDS, GMPPA, GMPS, GNA11, GNA14, GNAI1, GNAI2, GNAI3, GNAQ, GNAS, GNE, GNL1, GNL2, GNL3, GNPAT, GNPDA1, GOLGA2, GOPC, GOT1, GOT2, GPATCH2, GPD1L, GPD2, GPHN, GPI, GPKOW, GPN1, GPN3, GPS1, GPX1, GRAMD1A, GRB2, GRHPR, GRIPAP1, GRPEL1, GRPEL2, GRSF1, GRWD1, GSDMA, GSK3B, GSN, GSPT1, GSPT2, GSR, GSTM3, GSTP1, GTF2B, GTF2I, GTF3C1, GTF3C3, GTF3C4, GTF3C5, GTPBP1, GTPBP3, GUSB, H2AX, H2BC12, H2BC21, H2BC26, H4C1, HACD2, HACD3, HACL2, HADH, HADHA, HADHB, HARS1, HARS2, HAT1, HAUS1, HAUS4, HAUS5, HAUS6, HAUS8, HAX1, HBS1L, HDAC1, HDAC2, HDAC6, HDDC2, HDGF, HDGFL2, HDLBP, HEATR5B, HECTD1, HECTD3, HELLS, HERC5, HEXA, HEXB, HEXIM1, HGH1, HGS, HIBCH, HK1, HK2, HLA-A, HLA-B, HLA-C, HLA-G, HMGCS1, HMGN2, HMGN3, HMMR, HNRNPA1, HNRNPA2B1, HNRNPA3, HNRNPAB, HNRNPC, HNRNPD, HNRNPDL, HNRNPF, HNRNPH1, HNRNPK, HNRNPL, HNRNPM, HNRNPR, HNRNPU, HNRNPUL1, HNRNPUL2, HOOK1, HPF1, HPRT1, HRNR, HS1BP3, HSD17B4, HSDL1, HSDL2, HSP90AA1, HSP90AB1, HSP90B1, HSPA14, HSPA1A, HSPA2, HSPA4, HSPA4L, HSPA5, HSPA6, HSPA8, HSPA9, HSPB1, HSPBP1, HSPD1, HSPH1, HTATSF1, HTRA1, HTRA2, HTT, HUWE1, HYOU1, HYPK, IAH1, IARS1, IARS2, IBA57, IDE, IDH1, IDH2, IDH3A, IFIT5, IFRD1, IGBP1, IGF2BP1, IGF2BP2, IGF2BP3, IK, IKBIP, IKBKG, ILF3, ILKAP, IMMT, IMPA2, IMPDH1, IMPDH2, INF2, INHBE, INPP5F, INPP5K, INTS2, INTS3, IPO4, IPO5, IPO7, IPO8, IPO9, IQGAP1, IQGAP2, IQSEC1, IRAK1, IRF2BPL, IRGQ, IRS4, ISYNA1, ITPA, ITPK1, ITPR3, IVD, JMJD6, JMY, JUP, KARS1, KAT7, KATNA1, KCMF1, KCTD12, KDM5C, KHSRP, KIF11, KIF1A, KIF1B, KIF1C, KIF2A, KIF2C, KIF4A, KIF5B, KIF5C, KIFBP, KLC1, KLC2, KPNA1, KPNA2, KPNA4, KPNB1, KPRP, KRI1, KRT1, KRT10, KRT13, KRT14, KRT15, KRT16, KRT17, KRT18, KRT19, KRT2, KRT23, KRT31, KRT33B, KRT35, KRT36, KRT4, KRT5, KRT6A, KRT6B, KRT6C, KRT73, KRT76, KRT77, KRT78, KRT79, KRT8, KRT80, KRT83, KRT85, KRT9, KTN1, L2HGDH, LAGE3, LAMB1, LAMB2, LAMB3, LAMC1, LANCL1, LANCL2, LAP3, LARP1, LARP4, LARP4B, LARP7, LARS1, LARS2, LAS1L, LASP1, LBR, LCP1, LDHA, LDHB, LDLR, LETM1, LGALS3, LGALS3BP, LGMN, LIG3, LIMD1, LIN7C, LLGL1, LMAN1, LMNA, LMNB1, LMNB2, LNPEP, LONP1, LPCAT1, LPL, LRBA, LRP1, LRP8, LRPAP1, LRPPRC, LRRC40, LRRC47, LRRC59, LRRFIP1, LRSAM1, LSG1, LSM1, LSM14A, LSM2, LTA4H, LTN1, LTV1, LUC7L, LUC7L2, LUC7L3, LUZP1, LYN, LYRM7, LYZ, MACF1, MACROH2A1, MAD2L1, MAEA, MAGED2, MAGT1, MALSU1, MALT1, MAMDC2, MAN2B1, MAOA, MAP1B, MAP1S, MAP2K1, MAP2K2, MAP2K3, MAP4, MAP4K4, MAP7, MAPK1, MAPK3, MAPK9, MAPRE1, MARCKS, MARCKSL1, MASTL, MAT2A, MAT2B, MATR3, MBD3, MCCC2, MCM2, MCM3, MCM4, MCM5, MCM6, MCM7, MCMBP, MCU, MDC1, MDH1, MDH2, MDN1, ME1, ME2, MEPCE, MESD, METAP2, METTL13, METTL2B, MFAP3, MFN2, MGA, MIA2, MIA3, MICALL1, MICU2, MIER1, MKRN2, MLEC, MLF2, MLH1, MMS19, MOCS2, MOGS, MON2, MPG, MPP2, MRE11, MRI1, MRPL18, MRPL43, MRPL45, MRPS2, MRPS21, MRPS26, MRPS6, MRPS9, MRTO4, MSH2, MSH3, MSH6, MSN, MSTO1, MTA1, MTA2, MTA3, MTAP, MTFP1, MTG1, MTHFD1, MTHFD1L, MTHFD2, MTIF2, MTMR1, MTMR2, MTMR3, MTMR9, MTOR, MTPAP, MTR, MTREX, MTX1, MVD, MYBBP1A, MYH10, MYH14, MYH9, MYL12B, MYL6, MYO1B, MYO1C, MYO1D, MYO5A, MYO5B, MYO6, MYSM1, N4BP1, NAA10, NAA15, NAA16, NAA30, NAA35, NACA, NACC1, NADSYN1, NAE1, NAMPT, NANP, NANS, NAP1L1, NAP1L4, NAPA, NARS1, NASP, NAT10, NCAM1, NCAPD2, NCAPG, NCAPG2, NCAPH, NCBP2, NCBP2AS2, NCDN, NCKAP1, NCKIPSD, NCLN, NCSTN, NDC80, NDRG1, NDRG3, NDUFA10, NDUFA13, NDUFA2, NDUFAF3, NDUFS1, NDUFS2, NDUFS3, NECAP2, NEFL, NEK3, NEK9, NELFB, NELFE, NEMF, NEMP1, NEU1, NEURL4, NFKB2, NFX1, NFXL1, NHERF1, NHLRC2, NIBAN1, NID1, NIFK, NIT1, NLE1, NLN, NME1, NMT1, NNT, NOB1, NOC4L, NOL11, NOM1, NOMO2, NONO, NOP2, NPEPPS, NPLOC4, NPM1, NR2F2, NRAS, NRDC, NSF, NSFL1C, NSUN2, NT5C2, NT5DC2, NTMT1, NTPCR, NUCB1, NUCB2, NUCLEOLIN, NUDC, NUDT11, NUDT4, NUDT5, NUMA1, NUP107, NUP133, NUP155, NUP210, NUP50, NUP93, NXF1, NXN, OAT, OCRL, OGA, OGFR, OGT, OLA1, OPA1, OPTN, ORC5, OS9, OSBP, OSBPL1A, OSBPL3, OSBPL8, OSGEP, OTUB1, OTULIN, OXCT1, P3H1, P3H3, P3H4, P4HA1, P4HA2, P4HB, PA2G4, PABPC1, PABPC4, PAFAH1B1, PAICS, PAIP1, PAIP2, PAK4, PANK2, PANK3, PAPSS1, PAPSS2, PARG, PARK7, PARP1, PARP2, PATL1, PCBD1, PCBP1, PCBP2, PCDH7, PCDHGC3, PCK2, PCMT1, PCNA, PCSK5, PCSK6, PCYT2, PDAP1, PDCD2L, PDCD4, PDCD5, PDCD6IP, PDCL, PDE4D, PDE6D, PDHA1, PDHB, PDIA3, PDIA4, PDIA6, PDK3, PDLIM5, PDS5A, PDXDC1, PDXP, PEF1, PEG10, PELO, PEPD, PES1, PEX14, PEX6, PFAS, PFDN1, PFDN2, PFDN4, PFKFB3, PFKL, PFKM, PFKP, PGAM5, PGD, PGK1, PGM2, PGM2L1, PGM3, PGP, PGRMC1, PHAX, PHB1, PHB2, PHGDH, PIK3R4, PIP4K2A, PIP4K2B, PIP4K2C, PIP5K1C, PITHD1, PITPNB, PITRM1, PJA2, PKM, PKN2, PKP1, PLAA, PLBD2, PLCG1, PLD3, PLEC, PLEKHA1, PLIN3, PLOD1, PLOD2, PLOD3, PLRG1, PLS3, PLXNB2, PM20D2, PML, PMM1, PMM2, PMPCA, PMPCB, PMS1, PMVK, PNN, PNO1, PNP, PNPLA6, PNPT1, POF1B, POGLUT2, POGZ, POLA1, POLD1, POLDIP2, POLR1A, POLR1B, POLR1C, POLR2B, POLR2C, POLR2E, POLR2H, POLR3A, POLR3C, POLRMT, POP1, POP4, POR, PPA1, PPAN, PPAT, PPFIBP1, PPIA, PPIB, PPID, PPIL4, PPIP5K1, PPM1A, PPM1B, PPM1G, PPME1, PPP1CA, PPP1CB, PPP1CC, PPP1R12A, PPP1R7, PPP2CA, PPP2CB, PPP2R1A, PPP2R1B, PPP2R2A, PPP2R5E, PPP3CA, PPP3CB, PPP4C, PPP4R1, PPP4R2, PPP5C, PPP6C, PPP6R1, PPP6R2, PPP6R3, PRC1, PRDX1, PRDX2, PRDX3, PRDX4, PRDX6, PREP, PRKAA1, PRKACA, PRKACB, PRKAR1A, PRKAR2A, PRKCA, PRKCD, PRKCI, PRKCSH, PRKDC, PRKRA, PRMT1, PRMT5, PROSER2, PRPF19, PRPF4, PRPF6, PRPF8, PRPS1, PRPS2, PRPSAP1, PRPSAP2, PRRC2A, PRRC2C, PSAT1, PSEN2, PSMA1, PSMA2, PSMA3, PSMA4, PSMA5, PSMA6, PSMA7, PSMB1, PSMB2, PSMB4, PSMB5, PSMB6, PSMB7, PSMC1, PSMC2, PSMC3, PSMC4, PSMC5, PSMC6, PSMD1, PSMD11, PSMD12, PSMD13, PSMD14, PSMD2, PSMD3, PSMD4, PSMD5, PSMD6, PSMD7, PSMD8, PSME2, PSME3, PSME3IP1, PSME4, PSMG2, PSPC1, PTBP1, PTBP3, PTCD3, PTGES2, PTGR3, PTK2, PTMA, PTPN1, PTPN11, PTPN12, PTTG1, PUF60, PUS1, PUS7, PWP1, PXDN, PXN, PYGB, PYGL, QNG1, QSOX2, QTRT1, QTRT2, RAB10, RAB11A, RAB11B, RAB11FIP5, RAB13, RAB14, RAB18, RAB1A, RAB21, RAB27A, RAB2B, RAB30, RAB32, RAB35, RAB3D, RAB3GAP1, RAB3GAP2, RAB4A, RAB5A, RAB5B, RAB5C, RAB6A, RAB6B, RAB7A, RAB9A, RABEP1, RABGGTA, RABL3, RABL6, RACGAP1, RACK1, RAD17, RAD23A, RAD23B, RAD50, RALB, RALGAPA1, RANBP2, RANBP3, RANBP6, RANBP9, RANGAP1, RAP1B, RAP2A, RAP2B, RAP2C, RAPGEF1, RARS1, RARS2, RBBP4, RBBP7, RBM10, RBM12, RBM17, RBM22, RBM27, RBM3, RBM39, RBM4, RBM41, RBM4B, RBMX, RCC2, RCN1, RCN2, RDH11, RDH14, RECQL, RECQL5, RELA, RETREG3, RFC1, RFC2, RFC3, RFC4, RFC5, RFTN1, RGPD1, RHOA, RHOC, RHOG, RIF1, RIOK1, RIOK2, RIOX1, RIPK1, RLIG1, RMDN3, RNASEH2B, RNF126, RNF20, RNF213, RNF220, RNF40, RNGTT, RNH1, RNMT, RNPEP, RO60, ROCK1, ROCK2, RPA1, RPAP3, RPIA, RPL10, RPL11, RPL13, RPL13A, RPL14, RPL15, RPL17, RPL18, RPL18A, RPL19, RPL22, RPL23, RPL26, RPL27A, RPL3, RPL30, RPL31, RPL35A, RPL36, RPL36AL, RPL4, RPL5, RPL6, RPL7, RPL7A, RPL7L1, RPL8, RPL9, RPN1, RPN2, RPP38, RPS13, RPS14, RPS16, RPS17, RPS18, RPS19, RPS2, RPS20, RPS21, RPS25, RPS26, RPS27A, RPS28, RPS3, RPS3A, RPS4X, RPS4Y2, RPS5, RPS6, RPS7, RPS8, RPS9, RPSA, RRAGA, RRAGB, RRAS2, RRBP1, RRM1, RRM2, RRP1, RSL1D1, RTCA, RTCB, RTRAF, RUFY1, RUVBL1, RUVBL2, SAAL1, SACM1L, SAE1, SAFB, SAFB2, SAMHD1, SAP18, SAR1A, SARNP, SARS2, SART3, SATB2, SBDS, SBF1, SCAMP3, SCFD1, SCRIB, SCRN1, SCYL2, SDF2, SDF2L1, SDF4, SDHA, SDHB, SEC11A, SEC13, SEC22B, SEC23A, SEC23B, SEC23IP, SEC24A, SEC24C, SEC31A, SEC61A1, SEC61B, SEC63, SEL1L, SELENOF, SEMA3C, SERBP1, SERPINB1, SERPINB12, SERPINB4, SERPINB6, SERPINH1, SET, SETDB1, SF3A1, SF3A2, SF3A3, SF3B1, SF3B2, SF3B3, SF3B6, SFN, SFPQ, SFXN1, SFXN2, SFXN3, SFXN4, SH3GL1, SH3GL2, SH3GLB1, SH3GLB2, SHC1, SHCBP1, SHMT1, SHMT2, SHPK, SHTN1, SIGMAR1, SIN3A, SIRAL1, SIRT1, SIRT2, SKIC2, SKIC3, SKIC8, SKP1, SLAIN2, SLBP, SLC16A1, SLC1A5, SLC25A1, SLC25A10, SLC25A11, SLC25A13, SLC25A20, SLC25A22, SLC25A4, SLC25A5, SLC27A4, SLC2A1, SLC35B2, SLC3A2, SLC4A1AP, SLFN11, SLK, SMARCA4, SMARCA5, SMARCB1, SMARCC1, SMARCC2, SMC1A, SMC2, SMC3, SMC4, SMCHD1, SMS, SND1, SNRNP200, SNRNP40, SNRNP70, SNRPA, SNRPA1, SNRPD2, SNRPD3, SNW1, SNX17, SNX27, SNX4, SNX6, SNX9, SOD1, SORD, SORT1, SP1, SPAG5, SPAG9, SPART, SPCS2, SPDL1, SPINDOC, SPNS1, SPTAN1, SPTBN1, SPTLC1, SRBD1, SRC, SRM, SRP14, SRP54, SRP68, SRP72, SRP9, SRPK1, SRPK2, SRPRA, SRPRB, SRRM2, SRRT, SRSF1, SRSF11, SRSF2, SRSF3, SRSF4, SRSF5, SRSF6, SRSF7, SRSF9, SSB, SSBP1, SSR3, SSR4, SSRP1, SSU72, STAG2, STARD7, STAT1, STAT3, STIP1, STK10, STMN1, STOML2, STRAP, STRIP1, STRN, STT3A, STT3B, STUB1, STXBP2, STXBP3, SUB1, SUCLG2, SUDS3, SUGT1, SULT1A3, SUMF2, SUPT16H, SUPT5H, SURF6, SYMPK, SYNCRIP, SYNGR2, SYNRG, SYVN1, TAB1, TACC1, TACC3, TAF15, TAGLN2, TANC1, TARDBP, TARS1, TARS2, TBC1D15, TBC1D17, TBC1D20, TBC1D4, TBC1D9B, TBCB, TBCD, TBCE, TBL2, TBL3, TCEA1, TCEAL3, TCEAL4, TCERG1, TCOF1, TCP1, TDP2, TDRKH, TECR, TERF1, TERF2IP, TES, TFAM, TFG, TFRC, TG, TGFBRAP1, TGM1, TGM3, THADA, THBS1, THEM6, THOC2, THOC3, THOC5, THOP1, THTPA, THUMPD1, THUMPD3, TIMELESS, TIMM17B, TIMM21, TIMM44, TIMM50, TJP2, TK1, TKFC, TKT, TLE1, TLN1, TLN2, TM9SF3, TMED10, TMED4, TMED7, TMEM11, TMEM43, TMOD3, TMPO, TMSB4X, TMX1, TMX4, TNC, TNFAIP8, TNPO1, TNPO2, TOM1, TOMM20, TOMM34, TOMM40, TOMM70, TOP2A, TOP2B, TOR1A, TOR1AIP2, TOR1B, TP53BP1, TPI1, TPM3, TPM4, TPP2, TPT1, TRA2B, TRAF2, TRAP1, TRAPPC12, TRAPPC3, TRAPPC5, TRAPPC8, TRIM21, TRIM25, TRIM28, TRIM33, TRIM65, TRIP11, TRIP12, TRIP13, TRIP6, TRIT1, TRMT1, TRMT10C, TRMT112, TRMT1L, TRMT2A, TRMT5, TRMT6, TRMT61B, TRMU, TRUB1, TSC2, TSC22D2, TSEN2, TSFM, TSLIG3A, TSLIG3B, TSN, TSNAX, TSPYL1, TSR1, TSR3, TST, TTC1, TTC13, TTC27, TTC39A, TTC4, TTF2, TTLL12, TUBA1A, TUBA1B, TUBA1C, TUBA3C, TUBA4A, TUBB, TUBB2A, TUBB3, TUBB4A, TUBB4B, TUBB6, TUBG1, TUBGCP2, TUFM, TUT4, TWF1, TWF2, TXLNA, TXLNG, TXN, TXNDC5, TXNL1, TXNRD1, TYMS, U2AF1, U2SURP, UBA1, UBA2, UBA3, UBA6, UBAC2, UBE2E2, UBE2K, UBE2M, UBE2N, UBE2NL, UBE2O, UBE2Q1, UBE2R2, UBE2S, UBE4A, UBE4B, UBL7, UBQLN4, UBR4, UBR5, UBR7, UBXN1, UBXN4, UCK2, UCKL1, UFD1, UFL1, UGDH, UGGT1, UGGT2, UHRF1, UIMC1, UMPS, UNC45A, UPF1, UQCRC1, UQCRC2, UQCRFS1, URGCP, URI1, USO1, USP11, USP14, USP15, USP19, USP24, USP34, USP39, USP47, USP5, USP7, USP8, USP9X, VARS1, VBP1, VCL, VCP, VDAC1, VDAC2, VIM, VPS13A, VPS16, VPS26A, VPS26B, VPS29, VPS35, VPS36, VPS4A, VPS4B, VPS50, VPS51, VPS52, VRK1, WAPL, WARS1, WASF2, WASHC2A, WASL, WDHD1, WDR1, WDR18, WDR26, WDR37, WDR41, WDR44, WDR45, WDR62, WDR70, WDR73, WDR77, WDR81, WDR91, WIPI2, WNK1, WRNIP1, XAB2, XIAP, XPO1, XPO5, XPO7, XPOT, XRCC5, XRCC6, XRN1, YARS1, YARS2, YBX1, YBX3, YES1, YOD1, YTHDC2, YWHAB, YWHAE, YWHAG, YWHAH, YWHAQ, YWHAZ, YY1, ZC3H15, ZC3HAV1, ZDHHC6, ZFYVE16, ZFYVE9, ZNF598, ZNF622, ZNG1A, ZNHIT6, ZRANB2, ZSWIM8, ZW10, ZZEF1

Column: mmc4.xlsx-15-C1264R_-_Summary-Unnamed_21
Caption: Supplemental Table S3
Genes (780): ACACA, ACBD3, ACLY, ACTB, ACTBL2, ACTN1, ACTN4, ACTR1A, ACTR2, ACTR3, ADAM10, AFTPH, AGRN, AHSG, AKT1, ALB, ALDOA, ALG2, ANK3, ANKLE2, ANLN, ANXA1, ANXA11, ANXA2, ANXA3, ANXA6, AP1B1, AP1G1, AP1M1, AP1S2, AP2B1, AP2M1, AP3B1, AP3D1, APAF1, APEX1, API5, APOD, APPL1, APRT, ARCN1, ARFGAP1, ARFGAP3, ARG1, ARHGDIA, ARHGEF2, ARIH1, ARL3, ARL8B, ARPC2, ARPC3, ASPH, ATG2B, ATG7, ATG9A, ATL1, ATP6V1A, ATP6V1B2, ATP6V1H, ATXN2L, AUP1, B3GALT6, BAG2, BCAP31, BCL10, BIRC6, BSG, CALM1, CALR, CALU, CAND1, CANX, CAP1, CAPN2, CAPRIN1, CAPZA1, CAPZA2, CAPZB, CASK, CASP8, CAT, CBX3, CCT2, CCT3, CCT4, CCT5, CCT6A, CCT7, CCT8, CDK1, CDK2, CDK5, CDK5RAP3, CEP55, CHID1, CHORDC1, CHPF, CHPF2, CHST14, CIRBP, CKAP4, CKAP5, CLASP1, CLASP2, CLIC4, CLTA, CLTC, CLU, CLUH, CNOT1, COCH, COL14A1, COLGALT1, COPA, COPB1, COPB2, COPE, COPG1, COPG2, COPS7B, COPZ1, CORO1C, CORO7, COTL1, CPNE1, CPNE3, CROCC, CRTAP, CSNK2B, CTDP1, CTSD, CTSZ, CTTN, CUL1, CUL4A, CUL4B, CUL5, CYB5R3, CYFIP1, CYRIB, DBN1, DBNL, DCAF5, DCAF6, DCAF7, DCPS, DCTN1, DCTN2, DCXR, DDB1, DDOST, DDX1, DDX17, DDX19B, DDX3X, DDX6, DENR, DERA, DHCR7, DHX9, DLGAP5, DNAJA1, DNAJA3, DNAJB11, DNAJB12, DNAJC10, DNAJC3, DNM1L, DNM2, DPYSL2, DPYSL3, DRG1, DSP, DTL, DYNC1H1, DYNC1I2, ECE2, EDC4, EDEM3, EEA1, EEF1A1, EEF2, EEF2K, EFTUD2, EHD4, EIF2AK4, EIF2S1, EIF4B, EIF4G1, EIF4H, EMD, EML4, EPB41L2, EPB41L3, EPPK1, EPS15, EPS15L1, ERAP1, ERLEC1, ERLIN1, ERO1B, ERP29, ERP44, ESYT1, EXOC8, EZR, FABP5, FAF2, FAM91A1, FBL, FBXO2, FBXO22, FBXO9, FKBP10, FKBP8, FLG, FLG2, FLII, FLNA, FLNB, FLOT1, FLOT2, FMR1, FOXRED2, FSCN1, FUCA2, FXR1, FXR2, GANAB, GAPDH, GBF1, GDI2, GEMIN5, GGH, GIGYF2, GLA, GLMN, GNA11, GNAI1, GNAI3, GNAQ, GOLGA2, GOPC, GPI, GSN, GSTP1, GUSB, HAUS6, HAUS8, HAX1, HDAC6, HEATR5B, HEXA, HEXB, HGS, HLA-A, HLA-B, HLA-C, HLA-G, HMMR, HNRNPA2B1, HNRNPC, HRNR, HSP90AA1, HSP90AB1, HSP90B1, HSPA14, HSPA1A, HSPA5, HSPA6, HSPA8, HSPB1, HSPD1, HSPH1, HTRA2, HTT, HUWE1, HYOU1, HYPK, IDH1, IFIT5, IGF2BP1, IGF2BP2, IMPDH1, IMPDH2, INPP5F, INPP5K, IQGAP1, IQGAP2, ITPR3, JUP, KATNA1, KIF11, KIF1A, KIF1B, KIF1C, KIF2A, KIF2C, KIF4A, KIF5B, KIF5C, KPNB1, KRT1, KRT10, KRT13, KRT14, KRT15, KRT16, KRT17, KRT18, KRT19, KRT2, KRT23, KRT31, KRT33B, KRT35, KRT36, KRT4, KRT5, KRT6A, KRT76, KRT77, KRT8, KRT80, KRT83, KRT85, KTN1, LAMB1, LAMB2, LAMB3, LAMC1, LANCL2, LARP1, LARP4, LARP4B, LARS1, LARS2, LASP1, LBR, LCP1, LDLR, LGALS3BP, LGMN, LIMD1, LLGL1, LMAN1, LNPEP, LPCAT1, LRP1, LRPAP1, LRPPRC, LRRFIP1, LSG1, LSM1, LSM14A, LSM2, LTN1, LTV1, LYZ, MACF1, MAEA, MAGED2, MAGT1, MAN2B1, MAP1B, MAP1S, MAP2K1, MAP2K2, MAP4, MAP4K4, MAP7, MAPK1, MAPK3, MAPRE1, MARCKS, MARCKSL1, MCM2, MDN1, MESD, MIA2, MIA3, MICALL1, MLEC, MMS19, MOGS, MPP2, MRTO4, MSN, MTA1, MTOR, MYH10, MYH14, MYH9, MYO1B, MYO5A, MYO5B, MYO6, NAA10, NAA15, NAA16, NAA30, NAA35, NCAM1, NCKIPSD, NCLN, NCSTN, NDRG1, NECAP2, NEMF, NEU1, NHERF1, NHLRC2, NLE1, NOMO2, NSF, NSFL1C, NUCB1, NUCB2, NUMA1, OCRL, OLA1, OPTN, OS9, OSBP, OSBPL1A, OSBPL3, OSBPL8, P3H1, P3H3, P4HA1, P4HA2, P4HB, PA2G4, PABPC1, PABPC4, PATL1, PCSK5, PCSK6, PDCD6IP, PDIA3, PDIA4, PDIA6, PDLIM5, PDXP, PEF1, PFKL, PGM2, PGM2L1, PGRMC1, PHB1, PHB2, PIK3R4, PIP4K2A, PIP4K2B, PIP4K2C, PITPNB, PJA2, PKM, PKN2, PKP1, PLEC, PLOD1, PLOD3, PLRG1, PLS3, PNN, PNP, PNPLA6, PNPT1, POF1B, POGLUT2, POLD1, POLR2C, PPIA, PPIB, PPP1R12A, PPP2CA, PPP2R1A, PRC1, PRDX3, PRDX4, PRDX6, PRKCD, PRKCI, PRKCSH, PRPF4, PSEN2, PSMA1, PSMA2, PSMA4, PSMA5, PSMA6, PSMB1, PSMB5, PSMB7, PSMC1, PSMC2, PSMC3, PSMC4, PSMC5, PSMC6, PSMD1, PSMD11, PSMD12, PSMD13, PSMD14, PSMD2, PSMD3, PSMD6, PSMD7, PTGES2, PTK2, PTPN1, PTPN11, PTPN12, PUF60, PXN, PYGB, PYGL, QSOX2, RAB10, RAB11A, RAB11B, RAB11FIP5, RAB13, RAB14, RAB18, RAB1A, RAB21, RAB27A, RAB2B, RAB30, RAB32, RAB35, RAB3D, RAB3GAP1, RAB4A, RAB5A, RAB5B, RAB5C, RAB6A, RAB7A, RAB9A, RABEP1, RAD23A, RALB, RANBP2, RANBP3, RANBP6, RANBP9, RANGAP1, RAP1B, RAP2A, RAP2B, RAP2C, RAPGEF1, RBM3, RBM39, RBM4, RBM41, RBM4B, RCN1, RCN2, RDH14, RFC4, RHOG, RIF1, ROCK1, RPL10, RPL11, RPL13, RPL13A, RPL14, RPL15, RPL17, RPL18, RPL18A, RPL19, RPL22, RPL23, RPL26, RPL27A, RPL3, RPL30, RPL31, RPL35A, RPL36, RPL36AL, RPL4, RPL5, RPL6, RPL7, RPL7A, RPL7L1, RPL8, RPL9, RPN1, RPN2, RPS13, RPS18, RPS19, RPS21, RPS25, RPS26, RPS27A, RPS28, RPS3, RPS3A, RPS4X, RPS5, RPS7, RPS9, RRAGA, RRAGB, RRBP1, RSL1D1, RUFY1, SACM1L, SAR1A, SART3, SCFD1, SDF2, SDF2L1, SDF4, SEC11A, SEC13, SEC22B, SEC23A, SEC23IP, SEC24A, SEC24C, SEC31A, SEC61A1, SEL1L, SERPINB1, SERPINB12, SERPINH1, SF3A1, SFN, SH3GL2, SH3GLB1, SHMT2, SIRT2, SKP1, SLAIN2, SLC2A1, SLC35B2, SLFN11, SNX17, SNX27, SNX4, SNX6, SNX9, SORT1, SPAG5, SPAG9, SPNS1, SPTAN1, SPTBN1, SPTLC1, SRC, SRP14, SRP54, SRP68, SRP72, SRP9, SRPRB, SRRM2, STOML2, STT3A, STT3B, STXBP2, SUMF2, SURF6, SYNRG, SYVN1, TACC1, TACC3, TARS1, TARS2, TBC1D17, TBC1D20, TBC1D4, TBCB, TBCD, TBCE, TBL2, TCP1, TDP2, TDRKH, TECR, TFAM, TFG, TFRC, TGFBRAP1, TGM1, THBS1, TLN2, TMED10, TMED4, TMED7, TMOD3, TMSB4X, TMX1, TNC, TOM1, TOR1A, TOR1AIP2, TOR1B, TPM3, TPM4, TPT1, TRAP1, TRAPPC12, TRAPPC8, TRIM21, TRIP11, TSC2, TSC22D2, TUBA1A, TUBA1B, TUBA1C, TUBA3C, TUBA4A, TUBB, TUBB2A, TUBB3, TUBB4A, TUBB4B, TUBB6, TUBG1, TUBGCP2, TWF1, TWF2, TXNDC5, U2AF1, UBA1, UBQLN4, UGGT1, UGGT2, USO1, USP47, USP5, USP8, VBP1, VCL, VCP, VIM, VPS16, VPS26A, VPS26B, VPS35, VPS36, VPS4A, VPS51, VPS52, VRK1, WASF2, WASL, WDR1, WDR18, WDR41, WDR62, WDR70, WDR81, WDR91, WIPI2, XRCC5, XRCC6, YBX1, YWHAB, YWHAE, YWHAG, YWHAH, YWHAQ, YWHAZ, ZC3H15, ZFYVE16, ZFYVE9, ZNF622

Column: mmc11.xlsx-Sheet1-Unnamed_1
Caption: Supplemental Table S10
Genes (65): CALR, CANX, CDK5RAP3, CHID1, CLU, COCH, COLGALT1, CRTAP, CTSD, DDOST, DNAJB11, DNAJC10, DNAJC3, EDEM3, ERO1B, ERP29, ERP44, FKBP10, FKBP9, FOXRED2, GANAB, GLA, GUSB, HEXB, HSP90B1, HSPA5, HYOU1, LMAN1, MAGT1, MOGS, NEU1, NID1, OS9, P3H1, P3H3, P4HA1, P4HA2, P4HB, PDIA3, PDIA4, PDIA6, PLOD1, PLOD2, PLOD3, POGLUT2, PPIB, PRDX4, PRKCSH, PSMA1, QSOX2, SAR1B, SDF2, SDF2L1, SDF4, SEC11A, SEL1L, SERPINH1, STT3A, STT3B, TBC1D15, TMX1, TXNDC5, UGGT1, UGGT2, VCP

Column: mmc5.xlsx-Tg_Interactors_Table-Gene
Caption: Supplemental Table S4
Genes (186): ACTA2, ADAMTS1, AGRN, ALOX12B, ANLN, APOD, ARHGAP21, ASAH1, ASPH, ATRN, AZGP1, B3GALT6, CALCOCO1, CALML5, CALR, CALU, CANX, CCDC124, CCPG1, CDK4, CDK5, CHID1, CHPF2, CHRNA5, CKAP4, CLPTM1L, CLU, CNPY2, COCH, COL14A1, COLGALT1, CRELD2, CRTAP, CTSD, DDOST, DHRS7B, DNAJB11, DNAJC10, DNAJC3, DPH1, DSC3, DSG2, EDEM3, EDRF1, ELP4, EMC1, ENO1, ERAP1, ERLEC1, ERLIN1, ERO1B, ERP29, ERP44, FANCD2, FBXO30, FKBP10, FKBP9, FLG, FLG2, FOXRED2, FUCA2, GANAB, GLA, GUSB, HEXA, HEXB, HLA-A, HLA-C, HRNR, HSP90B1, HSPA5, HYOU1, IFRD1, IKBIP, INHBE, JUP, KRT10, KRT2, KRT23, KRT31, KRT33B, KRT35, KRT36, KRT4, KRT6C, KRT73, KRT76, KRT77, KRT79, KRT83, KRT84, LAMB1, LAMB2, LAMB3, LAMC1, LASP1, LGALS3BP, LMAN1, LNPEP, LRPAP1, LSR, LYZ, MAGT1, MAP2K3, ME1, MESD, MICALL1, MOGS, NAPA, NCBP2AS2, NDUFS2, NEU1, NID1, NIFK, NOMO2, NOP56, NUCB1, NUCB2, NUP210, OS9, P3H1, P3H3, P3H4, P4HA1, P4HA2, P4HB, PCBD1, PCSK5, PDIA3, PDIA4, PDIA6, PLD3, PLEC, PLOD1, PLOD2, PLOD3, PMM1, POF1B, POGLUT2, POLR1C, PPIB, PRDX4, PRKCSH, PSMA1, PVR, PXDN, QSOX2, RAC2, RALGAPA1, RANBP6, RBM14, RBM17, RCN1, RCN2, SAR1B, SDF2, SDF2L1, SDF4, SEC11A, SEL1L, SELENOF, SERPINB4, SERPINH1, SRSF6, SSR4, STT3B, SUMF2, SURF6, SYVN1, TBC1D15, TFG, TFRC, TG, TLE3, TMX1, TOR1A, TOR1B, TRMT6, TTC13, TUBA4A, TUBGCP2, TXNDC5, UGGT1, UGGT2, VCP, YOD1

Column: mmc10.docx-0-Tg_Interactor
Caption: Supplemental Table S9
Genes (7): ASGR1, HSPA5, LRP2, NKX2-1, P4HB, PAX8, TPO
